Paper: PMC8557595
Source: Rummagene, which extracts columns of genes from supplementary tables. Genes are given as human symbols even where the study used another organism, and not in the table's order.

Column: 13058_2021_1479_MOESM9_ESM.xlsx-PRJEB33558Triple_Neg_Patients-Unnamed_5
Caption: (TNBC) patient samples, and 11 triple-negative breast cancer cell lines (TNBCC) [37] (Additional file **9**)  Additional file 9: Table S6: Super-enhancers identified in 47 ER+, 10 TNBC, and 11 TNBCC compared with super-enhancers identified in each cell line in the MCF10A progression series
Genes (150): FBXO32 RAI1 CORO1C TMEM63A LOC105371206 ATF3 PRKCH DDR1 RALGDS PDE4DIP RNF19B TSKU CDH23 KIAA1671 IER5L BIRC3 TFAP2A GNAL GLUD1 LTBP2 CD46 PTMA ADIPOR1 FKBP5 NDFIP2 BAIAP2 RAD51B TRNP1 MTSS2 PLEKHG6 KLF5 CAB39 COA6 H4C14 EPHA2 TFPI RREB1 MPRIP IFFO2 SKP1 SLC6A6 RUMY1 CCNL1 PLD1 PLEKHA4 BCL2L1 NSMCE2 PMEPA1 AMOTL2 GSN RUMY2 CYB561 ATAD2B LAMA2 ANP32A LITAF ZBTB25 CDC42EP4 ARHGAP27 ARID5B SEPTIN9 H2AC19 CXXC5 SAT1 STX10 PKP1 HNRNPK CYREN PAWR GTF2H1 CARS2 ZBTB16 GLRX2 DAB2IP PXDN POLR3C PSAP SKAP2 VEZT SDC1 PKM TNK2 RPRD2 AFF1 CD59 CLDN4 H1-4 CFLAR CD109 ARHGEF2 CSRNP1 CAPG PPCDC CCDC57 NR4A2 VPS37B TNIP1 FH CHST3 ABLIM2 LEPR TSPAN14 ARHGEF37 AOPEP MACF1 PACSIN2 RNF145 HMGA2 HNRNPUL1 RXRA SLC2A1 IFT122 TBCD UBE2D3 RCOR3 NIBAN2 ELOVL5 CUEDC1 KLF9 ETV6 PTPN14 NEDD9 MRTFA AIG1 CMTM7 HM13 ETS1 LOC112268186 SRGAP2 UQCC1 BCL6 TSC22D2 HK2 EXT1 CYTH1 SNUPN PIM3 YY1AP1 INTS7 ZNF552 SULT1A4 SRSF3 PXN FNBP1 MRPL55 TOB1 ACTN1 SBNO2 ANKRD28 ATP6V1E1

Column: 13058_2021_1479_MOESM9_ESM.xlsx-PRJEB22757ER_Patients-Unnamed_5
Genes (137): LAMA2 LAMB3 PHF20 LAMA5 TRIM74 HNRNPA2B1 ARID4B CEP170 IRX2 WDR26 JRK SRGAP2 YAP1 AIG1 HM13 BIRC3 STX10 PDXDC1 PIK3C2G SLC7A5 NECAB3 ZNF552 RABGAP1L KMT2E COPS8 KRT86 INTS7 RNF145 FH SCNN1A HPS5 RUMY2 ACBD6 PKP1 MED1 NDFIP2 DLG5 POLR3GL ZC3H4 TAF1D UQCC1 PDE4DIP TPRG1 ATP6V1E1 ATF4 MICALL1 ADIPOR1 ZBTB7B RPRD2 IL4R ZHX3 EFNA5 SYNE2 ASH1L CNIH3 BAG3 DIDO1 DST RNF19B BCL9L PRKAB2 GLRX2 ANKRD28 RNF44 AOPEP NFE2L2 PABPC1 RUNX1 PDE4D EAPP YOD1 TGIF1 CCDC57 PPP1R15B GALNT2 AVPI1 EDN1 HSF2BP PIK3C2B MTSS2 HK1 ZBTB16 TNRC18 KLLN PEDS1-UBE2V1 ITPRIP H3C15 GPR19 PHC2 PEX14 CORO1C SNUPN HOXA3 PAWR RUMY1 H3C14 PER2 ATF3 CD46 ANXA8 SKIDA1 WDFY2 NSMCE2 RND3 PTPN14 LEPR SBF2 RIN2 PTMA COX20 LOC105371206 MEF2D SRGAP2B CDH23 SKAP2 HGH1 CROCC EXT1 ARF1 H4C14 CAMK2N1 ETV6 MYO16 AURKB MAT2B LRRC41 H1-4 DRC10 MBNL1 NPM1 FKBP5 HDGF PLAU KLF5 B3GALNT2 CAB39 ZFP36L1

Column: 13058_2021_1479_MOESM9_ESM.xlsx-PRJEB33558Triple_Neg_Cell_Lines-Unnamed_4
Genes (192): MYPN CLDN4 COPZ2 INAFM2 ARHGEF2 NFIC CDC42EP4 CSTB GRAMD2A RUMY1 EAPP CAPG SEPTIN9 CEBPB MDM4 C11orf91 SPTBN1 BIRC3 ERF XDH COA6 SMAD3 RGS3 NFIX BCL2L1 PDLIM4 CUEDC1 MTSS2 PLEKHG3 BCL3 PRKAG2 PAWR SH2D6 LOC112268186 ZNF552 AFF1 LYRM1 AOPEP HTR1D MBNL2 INF2 PEDS1 ANXA8 CDHR2 CKS1B RXRA CORO1C SRGAP2 NSMCE2 ACTN1 SKP1 ZBTB16 UPP1 RNF216 VPS37B RNF145 GPX1 PXN TACC2 PKP1 SKAP2 EPAS1 TKT ATP6V1E1 EXT1 H1-4 CD59 PMEPA1 SBNO2 HK2 NT5E PIK3C2B VAC14 NFE2L1 KLF9 HNRNPU RIN2 H3C15 VEZT ABL1 SPG7 IQCJ-SCHIP1 KLHDC4 SRSF1 MBP PACSIN2 ELK3 GTF2H1 POLR3C CACYBP ATOH8 HPCAL1 PRKCH LUZP1 ABLIM2 ASAP2 NDFIP2 PKM ANKRD11 DENND3 RPRD2 TSC22D2 LOC107985876 CD46 MRPL33 SNUPN EHD1 H4C14 SULT1A4 ZNF839 LTBP2 RND3 KIAA1671 TFPI RCOR3 GSK3A TSKU PLAU COX20 AIG1 ELF3 CEP170 RUMY2 CD109 SLC25A10 AMOTL2 KMT2E TXN2 SMOX METTL27 FH GNAL CYB561 PPCDC PDXK MRPL55 ATF3 LOC105371206 LEPR BAIAP2 KLF5 SRP9 SLC6A6 TRIO SLC20A1 ANKRD28 H2AC19 CXXC5 MGLL PLEKHG6 NIBAN2 VEZF1 ARF1 ADIPOR1 ZMIZ1 DRC8 RNF19B TNIP1 KIRREL1 HLCS NHSL3 SLC16A3 CCDC9B HMGA2 CCDC57 ANPEP PDE4DIP FKBP5 EHF HM13 GLUD1 NRP1 CDH13 MGRN1 LAMA2 CAB39 ZC3H7B RAD51B ITGA3 GLRX2 SDC1 C14orf93 IL6R PKD2L1 S100A14 INTS7 CFLAR GGPS1 SAP30BP RRP1 CSRNP1 DGKD

Column: 13058_2021_1479_MOESM9_ESM.xlsx-PRJEB33558Triple_Neg_Cell_Lines-Unnamed_10
Genes (149): RNF145 HORMAD2 LOC107985876 CACYBP CENPN TBCD SMAD3 NFIC RGS3 SEPTIN9 CDC42EP4 MIPOL1 C11orf91 HM13 MRPL55 ITPRIP WDR93 ITGA3 SDHA COX20 VEZT CFLAR MGLL RXRA CSRNP1 DDR1 ST3GAL4 RAD51B MIEF2 SULT1A4 MTSS2 ABLIM2 CAB39 PLEKHG6 FH GPR107 AFF1 GNAL PAWR ANKRD28 CD109 KMT2E TKT VAC14 PIK3C2B ACTN1 ARRDC1 GLRX2 BCL2L1 BIRC3 LITAF H1-4 BAG3 RIN2 TFPI CORO1C CEP170 MDM4 MESP1 UGT1A8 H2AC19 PLAU SDC1 KLHDC4 CYB561 CKS1B GRAMD2A RPRD2 LEPR SLC6A6 HSF2BP LAMA2 KIRREL3 SNUPN CDKN2C MUL1 REV3L LOC105371206 NIBAN2 ARHGAP27 CD46 NSMCE2 SRGAP2 PEDS1 NHSL3 PPCDC CCDC9B CLDN4 TSKU FLII ZNF552 LRATD2 PMEPA1 TTC6 EHMT1 H3C15 POLR3C EAPP EXT1 CXXC5 HNRNPUL1 USF2 ADIPOR1 PADI1 INTS7 KLF5 MGRN1 SKP1 INAFM2 LOC112268186 PKP1 PKM SET GGPS1 COA6 PDCD6 BCL3 AOPEP AIG1 GLUD1 RND3 ATF3 ELF3 CD59 RCOR3 GTF2H1 RAI1 ATF4 H4C14 LSR AMOTL2 NDFIP2 ARF1 METTL27 UQCC1 SKAP2 ATP6V1E1 CDHR2 CUEDC1 ZBTB16 PDE4DIP SBNO2 HMGA2 FKBP5 BAIAP2 FNBP1 ERMP1 PRKCH PLEKHM1

Column: 13058_2021_1479_MOESM9_ESM.xlsx-PRJEB33558Triple_Neg_Cell_Lines-Unnamed_16
Genes (176): TOM1L2 PEX14 POLR3C FBXO32 HNRNPUL1 MRPL33 ST3GAL4 LHFPL2 MRPL55 ANLN FH ZNF552 SULT1A4 ITGA3 CEP170 KLF5 LAMA2 YY1AP1 PADI1 GSK3A PIGL SBNO2 TSC22D2 MTSS2 AFF1 WWTR1 PPFIBP1 TXN2 CYB561 KCNK15 LTBP2 NFIC LOC105371206 PKM DAP3 RUMY1 GTF2H1 PNRC2 ATOH8 NT5E SRSF10 RGS3 GNAL ANPEP ZBTB25 BCL3 SH2D6 H2AC19 PKP1 NSMCE2 RMI1 SRP9 DTX2 AOPEP MRPL52 ARF1 KANK1 TTLL11 BCL2L1 ATP6V1E1 VCP ANKRD28 ZBTB1 LEPR MYPN RPRD2 NDFIP2 CLDN4 CCN5 PAWR HSF2BP SETD5 AIG1 CD109 CAB39 RNF145 ABL1 SRGAP2 ZBTB16 MTHFD1L SERTAD3 EMP1 SET ACTN1 SKP1 GLRX2 DRC8 CKS1B CFLAR PLAU COA6 GDF15 TIPARP ADAMTS6 GLYCTK LOC107985876 CORO1C PTPRC CHST3 GGPS1 TMEM43 NRP1 DST SKAP2 SNUPN LEMD1 NF2 H1-4 SLC20A1 BIRC3 CACYBP SMAD3 ING1 TKT ZNF839 INTS7 HK2 RUMY2 NIBAN2 FANCG OSMR PDE4DIP PKD2L1 KIRREL3 ADAM9 CD46 GRAMD2A ETF1 AP2S1 ATF3 LOC112268186 CARS2 HORMAD2 WDR82 CDC42EP4 NFIX CCNL1 PLEKHG6 RCOR3 KIRREL1 H4C14 MDM4 TFPI ETS1 COX20 GLUD1 METTL27 BCL6 ADORA2B H3C15 AMOTL2 RAI1 EXT1 EHD1 XPC VEZT PXDN ZC3H7B SNX9 ADIPOR1 ARHGEF2 SLC6A6 MAP3K20 CAPG VAC14 UAP1 MBP LURAP1L FKBP5 HNRNPK ERF TRIO EAPP PEDS1 LMNB1 LOC107987042

Column: 13058_2021_1479_MOESM9_ESM.xlsx-PRJEB33558Triple_Neg_Cell_Lines-Unnamed_22
Genes (178): MICAL2 PAWR ZBTB1 SULT1A4 ARHGEF2 ACTN1 NT5E CEP170 H4C14 LAMA2 LRATD2 AP2S1 TACC2 RRP1 INTS7 ADGRL2 CACYBP DAP3 FH TMCC1 DDR1 NDFIP2 ITGB8 SLC6A6 ING1 AFF1 AMOTL2 EAPP ARID1B MRPL55 BAIAP2 SLC16A3 BIRC3 CCNL1 RNF145 CD109 NFIC GTF2H1 PKM LMNB1 ADIPOR1 DYRK1A CDC42EP4 PKP1 CUEDC1 KIRREL1 CSTB PKD2L1 ARF1 CAB39 ERF NHSL3 SAP30BP HNRNPK SNUPN H2AC19 SMAD3 AOPEP ATP6V1E1 ATAD2B TOM1L2 COA6 SRSF10 C14orf93 ZMIZ1 SKP1 ZNF552 SRGAP2 FLII LEPR NT5C2 TXN2 PRKAG2 BAG3 RUMY2 PIGL CAPG BCL2L1 ATF3 SH2D6 UBXN2A GLYCTK PLEKHA7 CYREN ZNF608 GDF15 LEMD1 ARID5B IQCJ-SCHIP1 COX20 HNRNPUL1 H1-4 CORO1C RUMY1 ANKRD11 LSR USF2 NIBAN2 RRM2 CHST3 ANKRD28 UQCC1 PDXK COPZ2 GPX1 RGS3 TSC22D2 INF2 EMP1 LOC107985876 ITPRIP GSK3A AIG1 TKT ZC3H7B CFLAR MGRN1 RABL2A SPG7 RMI1 ZBTB16 WDR82 ELF3 ARHGAP27 VCP GLRX2 CD46 KANSL1 PNRC2 POLR3C YY1AP1 RIN2 REV3L CCDC57 LITAF RAI1 SKAP2 PDE4DIP FKBP5 DRC3 JUP RAD51B LOC105371206 H3C15 P3H4 SLC16A5 MDM4 IVNS1ABP PLEKHM1 HORMAD2 HEXIM2 HK1 SEPTIN9 RPRD2 CXXC5 FANCG CARS2 VAC14 NFE2L1 PLEKHG3 RCOR3 ETF1 RXRA KLF3 EXT1 NEDD9 MIEF2 MTSS2 GRAMD2A ZBTB25 PIK3C2B GNAL NSMCE2 VEZT PLEKHG6 CHD9 GGPS1 PEDS1

Column: 13058_2021_1479_MOESM9_ESM.xlsx-PRJEB33558Triple_Neg_Cell_Lines-Unnamed_28
Genes (241): GTF2H1 CCNL1 CDK6 PKP1 GRAMD2A RUMY2 PLOD2 ATXN10 LTBP2 FNDC3B RXRA KLK6 XPC CDC42SE2 TNIP1 PPP1R13L GPR107 C14orf93 CCN5 SRGAP2 SPIDR ANXA8 VAC14 H3C15 COPZ2 RNF13 GLRX2 SETD5 RAD23B DUSP14 DGKD MDM4 GLUD1 VEZT NFE2L1 CLDN4 NAIF1 LSR EIF2A PXN ZBTB38 AOPEP ITPRIP AMOTL2 PEDS1 ZBTB25 PLEKHM1 PXDN SEPTIN9 TADA2A CXXC5 INAFM2 MBP INF2 INTS7 SKP1 KTN1 CACYBP CD274 TMEM63A RGS3 ZNF839 OSGIN2 PRKCH LRRC8A CHST3 AP2S1 GSN MYPN ZBTB16 DAP3 LEPR MACF1 BIRC3 CCDC9B SBNO2 CGN CKS1B ETF1 SPTBN1 GPHN ABLIM2 EXT1 PACSIN2 TGFB2 ATAD2B RBMS1 IQCJ-SCHIP1 TKT ARHGEF2 COA6 ARID5B FKBP5 ITGA3 KIAA1671 NHSL3 H2AC19 ASPH PLGRKT FOXK2 CUEDC1 AIG1 RABL2A TSC22D2 SNUPN LIMCH1 MED12L VPS37B TXN2 HSP90AA1 PDE4DIP ATP2A2 HORMAD2 MTSS2 CFLAR TSKU CAPG AFF1 ZBTB7B TUFT1 KIRREL1 ZNF552 KLK7 GRHL2 POLR3C ANKRD28 ADGRG6 NRP1 SLC6A6 CDV3 TFPI PPCDC SLC16A3 SMAD3 BCL6 ATF4 FNBP1 NIBAN2 MFSD1 EPAS1 LOC105371206 SKAP2 CYB561 BAIAP2 RCOR3 MRPL55 SMOX USF2 UBXN2A ELF3 RPRD2 CORO1C KLHDC4 CSRNP1 VDAC1 FH LOC107985876 CAB39 ZMIZ1 ANKRD2 ADIPOR1 SNX27 LOC112268186 NFIC YY1AP1 CCDC57 BCL2L1 SRP9 TSPAN14 KYAT1 ATF3 HEXIM2 CEP170 SLC25A25 CD109 ETS2 IFT122 TRAPPC6B FBXO32 MAP3K20 H4C14 EHD1 ANKRD11 KCTD3 LEMD1 RIC1 HSF2BP SPG7 CALM2 LMNB1 BCL3 WWTR1 CYREN PMEPA1 ACTN1 NEDD4L UBE2D3 NDFIP2 SH2D6 NFIX EGLN1 HPCAL1 CDC42EP4 WDR93 LPIN1 TRIO PKM MESP1 TBCD NSMCE2 RAI1 GGPS1 TMEM43 ADAM9 LAMA2 SRSF1 KLF5 HMGA2 ARHGAP27 KCNK15 PALS1 CD46 AHCYL1 LPXN METTL27 KANK1 LOC107987042 DDR1 PLEKHG6 RUMY1 ZBTB1 H2AC6 ZFAND1 CAPNS1 H1-4 SLC20A2 RNF145 SULT1A4 LITAF SAP30BP VEZF1

Column: 13058_2021_1479_MOESM9_ESM.xlsx-PRJEB33558Triple_Neg_Cell_Lines-Unnamed_34
Genes (155): ZBTB16 KIRREL3 ING1 RAI1 H3C15 NDFIP2 LOC112268186 RND3 FANCG CD109 CDC42EP4 LOC105371206 ADGRL2 SRGAP2 HMGA2 AMOTL2 ZMIZ1 SET COX20 GNAL PDE4DIP RRM2 TBCD JUP ARHGEF2 CD46 RMI1 ZMYND8 FKBP5 EHMT1 HNRNPK ARRDC1 P3H4 ZBTB1 KLF5 S100A14 LURAP1L DAP3 AOPEP CFLAR CACYBP ARF1 RIN2 SEPTIN9 ETV6 ADIPOR1 ERMP1 RNF145 ITGB8 WDR93 TNIP1 NHSL3 INAFM2 MRPL52 TSPAN14 DAB2IP VCP USF2 AIG1 DDR1 LSR EAPP NIBAN2 DYRK1A CSTB VAC14 CCDC9B CAB39 AVL9 CAPG HSP90AA1 ATP6V1E1 SNUPN HPCAL1 SH2D6 GLUD1 RRP1 ITPRIP ZBTB25 AFF1 OSBPL3 UBXN2A YY1AP1 TSKU CLDN4 BIRC3 LEPR SKP1 CDK6 CEP170 ELF3 MESP1 NSMCE2 HNRNPUL1 SBNO2 COA6 RUMY1 LUC7L3 ARID1B VPS26C CARS2 INTS7 METTL27 LTBP2 PLEKHG6 NR4A2 MUL1 VEZT BAG3 HK1 RGS3 NFIX LPXN ATAD2B NEDD9 ACTN1 PPP1R13L H1-4 ST3GAL4 ZNF552 MGRN1 ZBED11 RUMY2 SKAP2 TXN2 TFPI GLRX2 EHD1 PTPN14 EXT1 CORO1C KANSL1 UQCC1 TSC22D2 PEDS1 PDXK PAWR H2AC19 PIK3C2B POLR3C RAD51B RXRA LRATD2 IFNK KIRREL1 ANKRD28 RPL13 LAMA2 CXXC5 SDC1 TMEM63A MTSS2 GRHL2 FH GTF2H1

Column: 13058_2021_1479_MOESM9_ESM.xlsx-PRJEB33558Triple_Neg_Cell_Lines-Unnamed_40
Genes (169): FKBP5 LOC112268186 ATP6V1E1 PMEPA1 ZNF552 RIN2 HPCAL1 COA6 DIAPH1 LAMA2 PKP1 ADIPOR1 NDFIP2 HMGA2 LITAF POMZP3 PCDHGA1 HORMAD2 ANKRD28 SPG7 C11orf91 ANKRD11 GTF2H1 SLC16A3 PACSIN2 PKD2L1 POLR3C ATOH8 ASAP2 TGFB2 LYRM1 CEP170 TXN2 ITGA3 DGKD MDM4 PITPNC1 PDE4DIP ZBTB25 ERF NFIC INAFM2 COX20 KIAA1671 RUMY2 XPC GGPS1 KLF9 KLF5 PKM AFF1 MRPL55 PDLIM4 ZBTB16 NRP1 VDAC1 LOC105371206 WWTR1 CORO1C RGS3 RCOR3 SMOX MTSS2 AMOTL2 CCDC9B HTR1D ST3GAL4 RAI1 TMEM43 INF2 TGIF1 SRSF10 CDHR2 BIRC3 CUEDC1 UBE2D3 EAPP HSF2BP GSK3A HM13 PADI1 PLD1 CDK6 TNIP1 TACC2 RPRD2 GLRX2 PXN FBXO32 PPCDC ARHGEF2 TKT ASPH SETD1B RUMY1 SRGAP2 SLC6A6 ETS1 TRIO BCL3 SKAP2 CAB39 LOC107985876 RRM2 KIRREL1 RND3 PLEKHG6 CD109 NSMCE2 NIBAN2 H4C14 KIRREL3 SMAD3 SULT1A4 DTX2 ANPEP CYB561 TSC22D2 LPXN ADORA2B CD59 PLOD2 RAD51B TSKU ZNF839 CDC42EP4 AIG1 LEPR ATF3 PIK3C2B AP2S1 SH2D6 H1-4 CFLAR SKP1 H3C15 TFPI SBNO2 PRKCH LTBP2 ZBTB1 GLUD1 ARF1 FH PNRC2 H2AC19 INTS7 LUZP1 UQCC1 CAPG ACTN1 PSMD12 RXRA RNF145 GNAL SEPTIN9 GPX1 PAWR ZMIZ1 HK1 VAC14 SNUPN SRP9 CCDC57 VEZT EPAS1 CD46 CACYBP AOPEP

Column: 13058_2021_1479_MOESM9_ESM.xlsx-PRJEB33558Triple_Neg_Cell_Lines-Unnamed_46
Genes (203): LTBP2 RGS3 SKP1 HNRNPK MIEF2 PHLDB2 LMNB1 ANKRD11 ANKRD28 TSC22D2 XPC RNF13 GTF2H1 HSF2BP RXRA RUMY1 BCL2L1 ANXA8 HM13 SLC16A3 SULT1A4 ATXN10 SERTAD3 TMEM43 PLEKHA4 ASPH ZBTB1 TNIP1 MRPL52 LPXN SRSF3 KLHDC4 TRIB2 CUEDC1 NEDD9 NFIC BCL6 DYRK1A SLC20A1 PNRC2 AIG1 CSRNP1 SETD5 NDFIP2 SH2D6 GLRX2 PXDN WWTR1 SPG7 ST3GAL4 MRPL55 VEZT TRIO PLD1 SRSF10 SLC6A6 PACSIN2 CCDC9B H3C15 CACYBP ATF3 AFF1 CCNL1 NFIX PDXK TSKU PRKCH TGFB2 HLCS SEPTIN9 ADAM9 KIRREL1 CFLAR LUZP1 AMOTL2 FNDC3B NIBAN2 ZMIZ1 ASAP2 RCOR3 GLUD1 COX20 ARF1 INAFM2 EAPP INTS7 ZBTB25 SKAP2 COA6 CCDC57 GGPS1 RNF145 RND3 HNRNPUL1 CD109 UPP1 CEP170 ACTN1 POLR3C TOM1L2 NRP1 RPRD2 BAG3 ANPEP PKM CORO1C SPTBN1 AP2S1 PXN ATP13A3 H2AC19 MDM4 CALM2 CDH13 H1-4 METTL27 PIK3C2B LAMA2 PKP1 FH BCL3 RRM2 DRC3 HORMAD2 ADORA2B MICAL2 TFPI ADIPOR1 KLF5 RAI1 GPX1 CDHR2 LOC105371206 CD46 TKT PLEKHG6 KIRREL3 DGKD HPCAL1 MTHFD2 ZBTB16 ITGA3 HK1 MBP CARS2 PLAU FKBP5 ZNF552 CAB39 SMAD3 CDK6 AOPEP MGLL GNAL INF2 RMI1 ATOH8 ZBTB38 SRGAP2 TXN2 ING1 CXXC5 ABL1 COA1 LOC107985876 MTSS2 RUMY2 NSMCE2 SNUPN CLDN4 PLOD2 MFSD1 CYB561 KLF9 DENND3 IQCJ-SCHIP1 PDE4DIP TRNP1 CAPG C14orf93 PPP1R13L ZNF839 PPP1R15A PADI1 FLII SBNO2 PIGL ARHGEF2 VAC14 CKS1B ZBTB7B NHSL3 PTPRG FBXO32 RPL13 PAWR BIRC3 LOC112268186 H4C14 HTR1D ABLIM2 ZC3H7B DAB2IP

Column: 13058_2021_1479_MOESM9_ESM.xlsx-PRJEB33558Triple_Neg_Cell_Lines-Unnamed_52
Genes (181): MRPL55 INF2 ZMYND8 VEZT RAD51B ADAM9 ARHGEF2 NHSL3 POMZP3 UGP2 GLRX2 PXDN AOPEP CYB561 SH2D6 PSMD12 GNAL PLAU IL6R TGFB2 SMAD3 CEBPB ZMIZ1 NFIC ATP6V1E1 TFPI UQCC1 CCNL1 ZBTB1 INTS7 TOM1L2 RMI1 RUMY2 PLEKHG6 SRSF3 ADIPOR1 CDK6 KLF5 SAP30BP H4C14 ATF4 SLC16A3 LEPR TSKU CORO1C PAWR PTPRG CAPNS1 FH OSMR TKT ATP13A3 AIG1 SRGAP2 CFLAR ZBTB7B BAG3 TRIO ITGA3 ING1 SRSF1 YY1AP1 SLC6A6 GLUD1 C14orf93 PKP1 SRSF10 CARS2 BCL6 RNF13 GTF2H1 SAT1 LTBP2 RXRA TOB1 LOC112268186 FNDC3B SLC25A10 UPP1 PCDHGA1 HNRNPK INAFM2 CCDC9B HK1 CXXC5 COA6 PTPN14 CACYBP VPS26C MBNL2 VEZF1 SEPTIN9 PDE4DIP ATAD2B ZBTB16 PKM ABLIM2 ADGRL2 FBXO11 RNF145 H2AC6 IVNS1ABP PEDS1 KIRREL1 NSMCE2 ABL1 DTX2 WWTR1 ACTN1 H2AC19 PMEPA1 SKP1 TXN2 AFF1 CD46 PIGL COA1 TSC22D2 ZNF552 H1-4 VAC14 ETS1 PNRC2 TRIB2 CUEDC1 ATOH8 AMOTL2 VPS54 SNUPN SETD5 DYRK1A PXN ITPRIP DGKD SKAP2 LAMA2 SULT1A4 NIBAN2 DIAPH1 ZBTB25 H3C15 RPRD2 CKS1B CALM2 FKBP5 NDFIP2 TMEM63A ANPEP CDC42EP4 CAPG HM13 DDR1 RNF216 FSIP1 CCDC57 DRC3 TBCD UBXN2A ANLN LOC107985876 LOC105371206 CD109 ZC3H7B PITPNC1 RAI1 DAP3 TRNP1 EXT1 HPCAL1 TCF7L2 LMNB1 BIRC3 ADORA2B CAB39 POLR3C PLD1 ANKRD28 RGS3 MTSS2 ATF3 SRP9

Column: 13058_2021_1479_MOESM9_ESM.xlsx-PRJEB33558Triple_Neg_Cell_Lines-Unnamed_58
Genes (228): SMOX SRSF1 CFLAR METTL27 PSMD12 PIK3C2B SPG7 TPCN1 SPTBN1 ZBED11 INF2 CHST3 AMIGO2 HEXIM2 ANKRD11 ZBTB16 POMZP3 PDE4DIP GPR107 RGS3 H1-4 NF2 KIRREL3 PKM ANXA3 RAI1 MRPS10 LAMA2 UPP1 DRC10 TSKU FNBP1 AMOTL2 LEPR PKP1 PDXK FH H3C15 RXRA LOC105371206 PLAU CEBPB SBNO2 DRC3 PCED1B PLEKHM1 TSPAN14 ZC3H7B ATP6V1E1 KIRREL1 GSN CALM2 NAIF1 VEZF1 NT5E INTS7 ELK3 RNF145 TGFB2 RMI1 PRKCH AHCYL1 CKS1B DTX2 ASAP2 VAC14 MTSS2 ABLIM2 KYAT1 NSMCE2 NFIX CD46 MRPL52 AOPEP PADI1 KLF9 ANKRD28 CD59 OSBPL3 HSP90AA1 RUMY2 ADORA2B HPCAL1 LTBP2 HORMAD2 RAD51B MYPN GGPS1 NR4A2 MIEF2 DGKD RUMY1 CACYBP FBXO32 PPP1R13L GLIS2 PXN SET ARHGAP27 PITPNC1 LRRC8A CDC42EP4 SMAD3 HK1 CYB561 H4C14 EHMT1 DST C11orf91 WWTR1 SRGAP2 SH2D6 MICAL2 MGLL CCDC57 HK2 SNUPN SRSF3 BIRC3 HNRNPK NIBAN2 ZBTB1 ARRDC1 MBP SEPTIN9 ETS1 LUC7L3 TRERF1 SERTAD3 FKBP5 LPXN CDHR2 SKP1 CLDN4 EPAS1 TACC2 C14orf93 LOC107985876 INAFM2 CCDC9B NFE2L1 GPX1 GLUD1 CMIP AIG1 NDFIP2 COPZ2 S100A14 ELF3 TRIO COA1 AP2S1 ZBTB25 BCL2L1 CDK6 ABL1 EMP1 H2AC19 PPP1R15A MRPL55 CMTM7 ARHGEF2 PRKAG2 CXXC5 KLHDC4 SAP30BP SLC20A1 SULT1A4 CUEDC1 GDF15 LOC112268186 CD109 COA6 EHF ZMIZ1 ACTN1 VPS37B ADIPOR1 RCOR3 COX20 H2AC6 SLC25A25 ST3GAL4 GNAL LYRM1 MACF1 KIAA1671 MGRN1 ZNF552 PTPRG ETS2 ATF4 GLRX2 ZNF839 PKD2L1 SLC6A6 UBE2D3 PLEKHG6 EHD1 TKT BCL6 HNRNPUL1 CAPG ATF3 TOM1L2 RPRD2 SLC16A3 FLII ADAM9 DENND3 DRC8 NRP1 MDM4 ARSJ POLR3C ITGA3 PLD1 SKAP2 PLEKHA4 BAIAP2 PAWR NFIC PXDN TNIP1 KLF5 TXN2 SLX4IP GTF2H1

Column: 13058_2021_1479_MOESM9_ESM.xlsx-PRJEB33558Triple_Neg_Cell_Lines-Unnamed_64
Genes (149): ANKRD28 SKAP2 NIBAN2 GLUD1 VEZT COX20 ELF3 RIN2 RPRD2 H2AC19 EHF LEPR INF2 ACTN1 CACYBP LAMA2 SNUPN RCOR3 HORMAD2 KIRREL3 SH2D6 GRHL2 ITPRIP MIPOL1 MDM4 GNAL CEBPB ZBTB16 BCL3 ARF1 ARHGEF37 PRKAG2 ALDOA AOPEP FKBP5 CLDN4 PDE4DIP BAG3 GLRX2 RAD51B DRC8 FH ZNF552 CAPG NHSL3 CSTB SETD1B RNF217 NFIX NSMCE2 TTC6 LOC107985876 GTF2H1 METTL27 SEPTIN9 PMEPA1 C11orf91 KLF5 EHD1 RUMY2 MACF1 PNRC2 SKP1 PACSIN2 RRP1 COA6 HK2 SLC16A3 KMT2E CCDC57 VAC14 GGPS1 PADI1 PDXK ADIPOR1 UQCC1 CORO1C CD109 CDHR2 LOC105371206 ATP6V1E1 NT5E ZNF839 CDC42EP4 CUEDC1 EHMT1 AK4 KIRREL1 SBNO2 AIG1 EAPP HNRNPU ATF4 ARRDC1 FOXK2 MTSS2 H4C14 EXT1 POLR3C CDKN2C LITAF MFSD1 PXDN SPG7 SDC1 RND3 SLC16A5 TFPI AFF1 ARHGEF12 H3C15 RUMY1 NDFIP2 PIK3C2B DDR1 CAB39 PAWR ST3GAL4 PEDS1 NFIC HM13 BAIAP2 ZMIZ1 CD46 AMOTL2 MRPL55 ANKRD11 H1-4 TSKU MGRN1 TGFB2 RNF145 CHST3 SMAD3 CANT1 ABLIM2 SRGAP2 KIAA1671 BIRC3 H3C14 INTS7 RXRA CD59 CEP170 CXXC5 SRSF10 ATF3 TBCD HMGA2

Column: 13058_2021_1479_MOESM6_ESM.xlsx-11_most_promising_SE-lncRNAs-Associated_mRNA
Caption: 27 SE-lncRNAs that are annotated in patient samples within TANRIC (Fig. 2) (Additional file **6**)  Additional file 6: Table S3: 27 SE-lncRNAs, their associated gene, and all mRNAs correlated within the TANRIC database with their Pearson Correlation Coefficient that met our threshold
Genes (12): NR2F1 RARRES1 SEMA5A OSMR SACK1H SLC44A3 ELOVL5 ZNF706 HOXC11 LAMA3 HOXA11 CNN3

Column: 13058_2021_1479_MOESM6_ESM.xlsx-11_most_promising_SE-lncRNAs-Correlated_mRNA_in_Patient_Samples_from_TANRIC_with_Pearson_Correlation_Coefficient
Genes (36): OSMR SYNDIG1 YWHAZ ZNF623 HOXC11 NR2F1 GCM1 SEMA5A MSRB3 SACK1H ZNF7 ZNF34 CNN3 HOXC4 PTK2 VSTM4 HOXC10 BGN HOXA11 ELOVL5 C8orf33 LAMA3 ZNF706 ANKRD29 COL5A1 SLC44A3 RAI2 OLFML2B TUBA3E HOXC13 RARRES1 SUSD3 ACVR1 NDN PDGFRB HOXC12

Column: 13058_2021_1479_MOESM6_ESM.xlsx-16_remaining_SE-lncRNAs-Associated_mRNA
Genes (16): DKK1 WDR81 JARID2 BTN1A1 C4B ACTR1B POU5F1B CCND2 ADRM1 ATP23 PDE4DIP CENPN THBS1 COTL1 FAM13A PRXL2A

Column: 13058_2021_1479_MOESM6_ESM.xlsx-16_remaining_SE-lncRNAs-Correlated_mRNA_in_Patient_Samples_from_TANRIC_with_Pearson_Correlation_Coefficient
Genes (63): DNASE1L2 OLFML2B SPAG8 SLAMF1 TSHZ3 WDFY4 FSTL1 TIMP2 BRICD5 BNC2 FCRL1 NKTR C4A PARP15 FAP CYP21A2 ZNF831 ARGLU1 MASP2 PRKD3 MSRB3 IL2RG MS4A1 GLT8D2 NPHP1 DCN F13A1 MYO15B TTLL3 LAMA5 PRKCB MEI1 DNAH1 GAS7 NDN ITK TGFBR2 KLHL6 ZEB2 ADGRG5 HYCC1 STAT4 DKK1 EVI2B JAM3 DMTF1 MAML2 FILIP1L DSE CFH SERPINF1 GPR174 HERC3 LAMA4 PRXL2A ADAM12 CCN4 ZNF532 POU2AF1 CD79A TNFRSF13C PTPRC MACF1

Column: 13058_2021_1479_MOESM6_ESM.xlsx-16_remaining_SE-lncRNAs-Unnamed_7
Genes (44): FGD2 NNMT DACT1 EGFR CXCR5 SOCS5 PDPN PRRX1 BANK1 CCDC80 PDGFRB IRF4 GLIS3 RASGRF2 ANGPTL2 DOCK2 MMP2 EOMES LRRC32 RASGRP2 BTLA FCRL3 AXL AMOTL1 C16orf54 LY9 TBC1D10C PLAC8 KLRK1 PTPN21 IKZF1 FBN1 ZC3H12D ACVR1 SIRPG LRP1 IHO1 PYHIN1 SLAMF6 PROX1 ASPN FYB1 AKAP12 COPZ2

Column: 13058_2021_1479_MOESM6_ESM.xlsx-16_remaining_SE-lncRNAs-Unnamed_10
Genes (44): COX6A1 NDUFA2 VGLL3 COX17 SRPX2 SPIB GXYLT2 PCDH7 ZAP70 GAB3 TAGAP IRF8 CXCR3 FCRL5 TRAF3IP3 TCF4 CTSK DPYSL3 CD3D LOX COL6A3 CD19 LTBP2 ARHGAP20 CD5 NEXN SH2D1A TXK ICOS HEG1 CALHM5 NUGGC CRISPLD2 ZFPM2 BIN2 MXRA5 BEND4 ACAP1 FGF1 MAGEL2 UBASH3A ORMDL2 PABPC4L MPEG1

Column: 13058_2021_1479_MOESM6_ESM.xlsx-16_remaining_SE-lncRNAs-Unnamed_13
Genes (40): TREML2 HLA-DOB PLSCR4 CCR7 BICC1 CD38 IPCEF1 RECK IRAG2 ARHGAP25 NCR3 BTBD19 PRKCQ TNFSF14 LUM CCR2 OLFML1 PTPN7 ECM2 LATS2 GPR55 EFEMP2 CXCL12 EVC IRAG1 VCAN DAB2 MAP4K1 LCK SLFN12L C11orf21 FAT3 SRPX PDGFRL JAML NAP1L3 SCIMP COL5A1 OMD CCR4

Column: 13058_2021_1479_MOESM6_ESM.xlsx-16_remaining_SE-lncRNAs-Unnamed_16
Genes (34): TRAF1 IL12RB1 ZEB1 PRF1 NLRC3 VSTM4 HTRA1 TBX21 GALNT15 P2RY8 SAMD4A RGL4 CHSY3 COL5A2 JCAD SLAMF7 CD2 POU2F2 CD40LG COL1A1 PDGFRA CD247 MRC2 DGKI TTC24 CYS1 TCL1A COL3A1 FERMT2 IL18RAP RASAL3 CAVIN1 CR2 NPR2

Column: 13058_2021_1479_MOESM6_ESM.xlsx-16_remaining_SE-lncRNAs-Unnamed_19
Genes (20): CD226 ARHGAP30 GFPT2 CD3E AKNA ANTXR1 FEZ1 PLA2G2D ARMH4 ADAMTS6 CCR5 CAMK2A COL1A2 GFI1 SP140 IL10RA CARD11 POSTN THBS2 CDH11

Column: 13058_2021_1479_MOESM6_ESM.xlsx-16_remaining_SE-lncRNAs-Unnamed_22
Genes (19): SASH3 SPARC HMCN1 CD27 CD48 CLMP NIBAN3 SPON1 TESPA1 ADAMTS2 CNRIP1 SGCD PTPN22 SPOCK2 PODN CXCR6 LTA SIT1 SLIT3

Column: 13058_2021_1479_MOESM7_ESM.xlsx-ANOVA_with_Tukey_for_Figure_4A-Associated_mRNA
Caption: of 138 SE-lncRNAs that are associated with mRNAs within the MCF10A series, we identified 2**7**  Additional file 7: Table S4: Statistical significance for SE-lncRNAs and their associated mRNAs expression in our progression series characterized by one-way ANOVA with Tukey correction. All significant and non-significant results are shown
Genes (11): OSMR NR2F1 HOXC11 HOXA11 SACK1H RARRES1 SLC44A3 LAMA3 ZNF706 ELOVL5 SEMA5A

Column: 13058_2021_1479_MOESM7_ESM.xlsx-ANOVA_with_Tukey_for_Figure_4B-Associated_mRNA
Genes (16): COTL1 THBS1 LRATD2 DKK1 ADRM1 PDE4DIP FAM13A CCND2 BTN1A1 PRXL2A ACTR1B ATP23 JARID2 CENPN WDR81 C4B

Column: 13058_2021_1479_MOESM5_ESM.xlsx-lncRNA_Normalized_Values-Unnamed_2; 13058_2021_1479_MOESM5_ESM.xlsx-lncRNA_Subtracted_values-Unnamed_2; 13058_2021_1479_MOESM5_ESM.xlsx-lncRNA_2-Unnamed_2
Caption: progression, we applied filters to identify potential cis-acting SE-lncRNAs (Fig. 1b). First, from the 77**5**  Additional file 5: Table S2: 138 SE-lncRNAs, their corresponding mRNAs, and the log2 fold change of each in the MCF10A progression series
Genes (126): LRATD2 GNA15 ITM2C IRF2BPL SULF2 ELOVL5 ZNF816 KLF7 FBXO32 MMP25 CTDSP1 ATP23 POFUT2 EGFR PDE4DIP LAPTM4A DES ZMYND8 ZNFX1 SLC22A5 ARSG MYLK IGFL1 PXDC1 LRRFIP2 NDFIP2 FAM228B EXTL2 LASP1 ANK2 DNMT3A CCND2 MYH3 ZNF706 AHR S100A4 RAI14 WASHC5 ACTR1B C4B UBAC2 DLGAP1 PMEPA1 SACK1H EPCAM TMEM63A ADRM1 MTCL1 ALKBH5 SEMA5A IER5 ETNK2 COTL1 CAPN10 KBTBD11 MFSD1 FAM13A BDH1 VPS37B TTC7B RHOB HLA-A GFOD1 CRIM1 SLC4A3 ABLIM3 LGALS8 NR2F1 KCTD5 ANKRD1 TNS4 LIPA CTSD PRXL2A UBE2V1 SLC9A9 USP22 RIMBP2 NBPF15 HOXC11 WDR81 HOXA11 OGFRL1 BMP2K FZD7 TNFAIP2 ZCCHC7 BCL10 CALML3 DSP TIMP2 GRAP BAHD1 IL4R PHLDA1 VSIG8 NFAM1 OSMR SAP30 RAB3A CPEB4 BTN1A1 SLC44A3 LIF MPHOSPH6 EDN1 SIX2 DUSP5 MARCKS NCOA3 CDC25B LAMA3 ZHX2 SRGAP3 FNBP1 CENPN STEAP1B THBS1 SH3GLB1 PLXNC1 TNFRSF10B IRS1 DKK1 JARID2 MARCO SLC1A4

Column: 13058_2021_1479_MOESM5_ESM.xlsx-mRNA_normailzed_values-Unnamed_1; 13058_2021_1479_MOESM5_ESM.xlsx-mRNA_Subtracted_mRNA-Unnamed_1; 13058_2021_1479_MOESM5_ESM.xlsx-mRNA_2-Unnamed_1
Genes (127): PLXNC1 DSP FZD7 EXTL2 SLC22A5 DUSP5 PDE4DIP PMEPA1 NFAM1 KLF7 PXDC1 ZNFX1 LIF MFSD1 COTL1 CTDSP1 TNFRSF10B PHLDA1 LASP1 HLA-A IL4R CALML3 MTCL1 NCOA3 WASHC5 LAMA3 SAP30 SEMA5A TNS4 NBPF15 SLC4A3 SLC44A3 IRS1 ITM2C ZHX2 POFUT2 FBXO32 TMEM63A DNMT3A CTSD MARCO CPEB4 TNFAIP2 FAM228B IRF2BPL SRGAP3 GFOD1 LGALS8 OSMR EDN1 LRRFIP2 PRXL2A ACTR1B SACK1H S100A4 THBS1 TIMP2 USP22 ANK2 VPS37B STEAP1B DES ETNK2 ZNF706 C4B KBTBD11 CRIM1 MYH3 FNBP1 ATP23 KCTD5 BDH1 SLC1A4 MYLK JARID2 ZCCHC7 DLGAP1 CAPN10 IER5 RARRES1 ARSG IGFL1 SLC9A9 RIMBP2 ELOVL5 SH3GLB1 WDR81 ANKRD1 CCND2 ADRM1 AHR HOXA11 RHOB CDC25B GNA15 ALKBH5 VSIG8 ABLIM3 LRATD2 DKK1 HOXC11 EGFR BTN1A1 BAHD1 EPCAM SIX2 BMP2K NR2F1 NDFIP2 RAB3A LIPA UBE2V1 GRAP ZNF816 OGFRL1 BCL10 FAM13A TTC7B MMP25 RAI14 MPHOSPH6 ZMYND8 SULF2 CENPN LAPTM4A UBAC2 MARCKS

Column: 13058_2021_1479_MOESM5_ESM.xlsx-Averages-Unnamed_11
Genes (126): PRXL2A LGALS8 KLF7 THBS1 BTN1A1 IRS1 RAI14 MMP25 LAPTM4A CALML3 DES PXDC1 MTCL1 FNBP1 TMEM63A IER5 JARID2 SLC1A4 NDFIP2 MARCKS UBAC2 NFAM1 FZD7 TNFAIP2 SULF2 ZMYND8 EDN1 PMEPA1 KCTD5 ACTR1B HOXA11 CDC25B VPS37B COTL1 PHLDA1 ATP23 PLXNC1 SEMA5A BMP2K IGFL1 CENPN GFOD1 CAPN10 MYH3 CTDSP1 WASHC5 ZNFX1 ANK2 ETNK2 SLC9A9 LIPA UBE2V1 USP22 SLC44A3 ALKBH5 GRAP S100A4 OSMR LAMA3 LASP1 SLC4A3 CTSD HLA-A TTC7B ZNF816 MARCO STEAP1B SH3GLB1 ABLIM3 AHR DKK1 OGFRL1 FAM228B ZNF706 EPCAM ELOVL5 EXTL2 TIMP2 TNFRSF10B SIX2 CPEB4 IRF2BPL RIMBP2 NR2F1 ITM2C KBTBD11 FAM13A BCL10 ZHX2 ZCCHC7 BAHD1 POFUT2 ARSG LIF EGFR ANKRD1 ADRM1 CRIM1 LRRFIP2 RHOB BDH1 NBPF15 FBXO32 TNS4 DSP DNMT3A SACK1H LRATD2 NCOA3 MYLK MPHOSPH6 SAP30 RAB3A DUSP5 GNA15 PDE4DIP C4B RARRES1 CCND2 VSIG8 SRGAP3 IL4R DLGAP1 SLC22A5 WDR81 HOXC11
